Source: Rummagene, which extracts columns of genes from supplementary tables. Genes are given as human symbols even where the study used another organism, and not in the table's order.

Genes (6): AGA FBN2 GLYAT QPCT SERPINA1 TSHZ1
Column: oncotarget-07-1185.nxml--A_Texas_50_2012
Caption: (Figure 4), the influenza A(H3N2) that circulated in Israel differs from the influenza A(H3N2) A/Texas/50/20**1**  Comparison of the amino acid differences between the vaccinated strain, the Israeli circulating strain and the vaccinating strain of the coming yearCTTGCTTCTGGAAATAGTTCCAAAGGTTCAGATCAAAGA

Genes (7): AGA AGT GLYAT QPCT SERPINA1 SFXN1 TSHZ1
Column: oncotarget-07-1185.nxml--Unnamed_5

Paper: PMC4811452
